Paper: PMC9763694
Gene lists read by software from the paper's tables and supplementary files (Rummagene). Names were converted to human gene symbols, whatever the organism studied; row order is not kept.

Column: main.pdf-2-Gene; main.nxml--Gene
Caption: The primers were designed by Primer 5.0 and synthesized by Sangon Biotech (Shanghai, China) (**Table 1**)  Primer sets for quantitative real-time PCRAdipoR1AdipoR2GnRHGnRHRFSHFSHRLHLHRPGRESRStARCYP11A1CYP19A1CYP17A13BHSDVEGFA1VEGFA2VEGFR1VEGFR2ANGPT1ANGPT2TEKVTGOVRapoBMTPVLDLRPPAR-gCCND1CCND2CDK2CDK6PCNACaspase8Caspase9Bcl2GAPDH
Genes (20): CDK2, GAPDH, ANGPT1, BRD2, ESR1, PGR, FLT1, FSHR, PLOD1, CCND2, CDK6, ANGPT2, CYP17A1, CYP19A1, VLDLR, KDR, CCND1, TEK, PCNA, CYP11A1
